Gene lists read by software from the paper's tables and supplementary files (Rummagene). Names were converted to human gene symbols, whatever the organism studied; row order is not kept.

Genes (17): CASP3 BAX SOD2 PCNA MAPK1 PTX3 SOD1 NFKB1 NPM2 BCL2L1 TNFAIP6 CD44 NPR2 GAPDH ZAR1 CCL2 AKT1
Column: Table_1.docx-0-mRNA
Caption: s, annealing at 59°C for 30 s, and extension at 72°C for 30 s. **Supplementary Table 1**  Click here for additional data file

Paper: PMC10040565
